Paper: PMC7519254 (part 4 of 4)
Gene lists read by software from the paper's tables and supplementary files (Rummagene). Names were converted to human gene symbols, whatever the organism studied; row order is not kept.

Column: pnas.2002806117.sd04.xlsx-Signatures_in_3C_D_and_5E_F-Unnamed_533
Genes (6): CCL18 CLEC7A L3MBTL1 PLAGL1 RPS17 SMIM7

Column: pnas.2002806117.sd04.xlsx-Signatures_in_3C_D_and_5E_F-Unnamed_534
Genes (6): CCL19 FAM32A PIP5K1B PLA2G2F SRSF5 VTI1B

Column: pnas.2002806117.sd04.xlsx-Signatures_in_3C_D_and_5E_F-Unnamed_535
Genes (6): CCL20 CCT7 RPS27 SENP6 SHH UBE2F

Column: pnas.2002806117.sd04.xlsx-Signatures_in_3C_D_and_5E_F-Unnamed_536
Genes (5): ANKRD17 CCL21 COX7A2 RPL37A TNIP3

Column: pnas.2002806117.sd04.xlsx-Signatures_in_3C_D_and_5E_F-Unnamed_537
Genes (6): BCL11B CCL22 GIGYF2 GPAT2 RPL10 TUFM

Column: pnas.2002806117.sd04.xlsx-Signatures_in_3C_D_and_5E_F-Unnamed_538
Genes (5): APPL1 CCL23 EIF2S2 RASAL3 SF1

Column: pnas.2002806117.sd04.xlsx-Signatures_in_3C_D_and_5E_F-Unnamed_540
Genes (6): BMP4 CCDC69 CCL25 LMCD1 LSM4 TBCA

Column: pnas.2002806117.sd04.xlsx-Signatures_in_3C_D_and_5E_F-Unnamed_541
Genes (6): ANP32B APP CXCL6 PKM SLC11A1 TIPRL

Column: pnas.2002806117.sd04.xlsx-Signatures_in_3C_D_and_5E_F-Unnamed_542
Genes (6): CXCL11 IFNG OR1A2 PFKL RPL26 SOD1

Column: pnas.2002806117.sd04.xlsx-Signatures_in_3C_D_and_5E_F-Unnamed_543
Genes (6): CXCL5 GAS1 HADHA KLHDC7B RPL28 SOS1

Column: pnas.2002806117.sd04.xlsx-Signatures_in_3C_D_and_5E_F-Unnamed_544
Genes (5): GAS2 MCM4 MYO1G SOX4 XCL1

Column: pnas.2002806117.sd04.xlsx-Signatures_in_3C_D_and_5E_F-Unnamed_545
Genes (6): CX3CL1 DDX18 SOX11 SPAG8 SPCS2 TOX

Column: pnas.2002806117.sd04.xlsx-Signatures_in_3C_D_and_5E_F-Unnamed_546
Genes (6): GAS6 HLA-DRB1 MCTP2 SDC1 SMDT1 SP3

Column: pnas.2002806117.sd04.xlsx-Signatures_in_3C_D_and_5E_F-Unnamed_547
Genes (6): CNOT8 GPSM3 PHGDH PTMS SPI1 STK17A

Column: pnas.2002806117.sd04.xlsx-Signatures_in_3C_D_and_5E_F-Unnamed_548
Genes (5): EIF3CL GATA3 PNRC1 SELE SPN

Column: pnas.2002806117.sd04.xlsx-Signatures_in_3C_D_and_5E_F-Unnamed_549
Genes (5): GRSF1 ID3 LAMTOR4 SELP SPTA1

Column: pnas.2002806117.sd04.xlsx-Signatures_in_3C_D_and_5E_F-Unnamed_550
Genes (6): CHFR GATA6 NOD2 RPS9 SRC SRGAP3

Column: pnas.2002806117.sd04.xlsx-Signatures_in_3C_D_and_5E_F-Unnamed_551
Genes (6): CAMK1 DDOST FBXO6 NFKBIZ PPIG SRF

Column: pnas.2002806117.sd04.xlsx-Signatures_in_3C_D_and_5E_F-Unnamed_552
Genes (6): BRAF FBXO5 MMP25 SARDH SCAMP3 UBA52

Column: pnas.2002806117.sd04.xlsx-Signatures_in_3C_D_and_5E_F-Unnamed_553
Genes (5): ACTR2 CLEC7A FBXO4 GIMAP4 ZFP36L1

Column: pnas.2002806117.sd04.xlsx-Signatures_in_3C_D_and_5E_F-Unnamed_554
Genes (6): IL25 NUPR1 RPL24 SEMA4A SLBP STAT3

Column: pnas.2002806117.sd04.xlsx-Signatures_in_3C_D_and_5E_F-Unnamed_555
Genes (6): FNDC4 KAT2A MT-ND4 PIK3AP1 RAB10 STAT5B

Column: pnas.2002806117.sd04.xlsx-Signatures_in_3C_D_and_5E_F-Unnamed_556
Genes (6): AHI1 BMP2 OPN1MW PRDX6 RPL27 STAT6

Column: pnas.2002806117.sd04.xlsx-Signatures_in_3C_D_and_5E_F-Unnamed_557
Genes (6): BMP6 EMP3 LATS2 NDUFA13 TMTC2 ZFP36L2

Column: pnas.2002806117.sd04.xlsx-Signatures_in_3C_D_and_5E_F-Unnamed_558
Genes (6): AATF ABHD6 SLC7A2 SNRPG STK11 VIM

Column: pnas.2002806117.sd04.xlsx-Signatures_in_3C_D_and_5E_F-Unnamed_559
Genes (6): ACLY BST1 CKAP2 LAG3 PLP2 SLC11A1

Column: pnas.2002806117.sd04.xlsx-Signatures_in_3C_D_and_5E_F-Unnamed_560
Genes (6): BMPR1B CCL4L2 GEM NDUFA1 RPS15 SUPT6H

Column: pnas.2002806117.sd04.xlsx-Signatures_in_3C_D_and_5E_F-Unnamed_561
Genes (6): ACP1 ASPH BST2 CHID1 FAU GFI1

Column: pnas.2002806117.sd04.xlsx-Signatures_in_3C_D_and_5E_F-Unnamed_562
Genes (6): ARL3 HBP1 S100A6 SMO VAMP7 ZBP1

Column: pnas.2002806117.sd04.xlsx-Signatures_in_3C_D_and_5E_F-Unnamed_563
Genes (6): ATP6V0E2 CHORDC1 MTSS1 RSRP1 SIGLEC1 SYK

Column: pnas.2002806117.sd04.xlsx-Signatures_in_3C_D_and_5E_F-Unnamed_564
Genes (6): AKAP8L COL9A2 H3-3A MED4 SNCA TAC1

Column: pnas.2002806117.sd04.xlsx-Signatures_in_3C_D_and_5E_F-Unnamed_565
Genes (6): ADAM17 CNPPD1 MAST4 NACA SEC61B SOD1

Column: pnas.2002806117.sd04.xlsx-Signatures_in_3C_D_and_5E_F-Unnamed_566
Genes (6): CCL4 CNDP2 HNF1A ITM2B MLH3 SPP1

Column: pnas.2002806117.sd04.xlsx-Signatures_in_3C_D_and_5E_F-Unnamed_567
Genes (6): ARHGDIB MTHFD2 PHAF1 SND1 STAT3 TCF3

Column: pnas.2002806117.sd04.xlsx-Signatures_in_3C_D_and_5E_F-Unnamed_568
Genes (6): DERL2 MTBP QPRT RPS2 STAT5B TCF7

Column: pnas.2002806117.sd04.xlsx-Signatures_in_3C_D_and_5E_F-Unnamed_569
Genes (6): BST1 CLTC KLF7 S100A4 SMC1B ZEB1

Column: pnas.2002806117.sd04.xlsx-Signatures_in_3C_D_and_5E_F-Unnamed_570
Genes (6): APOBEC3G BTK HAPLN3 KCNH5 VAMP2 VAMP7

Column: pnas.2002806117.sd04.xlsx-Signatures_in_3C_D_and_5E_F-Unnamed_571
Genes (6): FAM3C HNRNPH2 N4BP2L2 PRDX2 TUBG2 XCL2

Column: pnas.2002806117.sd04.xlsx-Signatures_in_3C_D_and_5E_F-Unnamed_572
Genes (6): ATF6B EIF1 LAYN SYK TFRC VPS4A

Column: pnas.2002806117.sd04.xlsx-Signatures_in_3C_D_and_5E_F-Unnamed_573
Genes (6): BTF3 SHKBP1 TAC1 TGFB1 TUBGCP4 USP18

Column: pnas.2002806117.sd04.xlsx-Signatures_in_3C_D_and_5E_F-Unnamed_574
Genes (6): CBX3 CHMP2A IFI27 MT-ATP6 TACR1 TGFBR2

Column: pnas.2002806117.sd04.xlsx-Signatures_in_3C_D_and_5E_F-Unnamed_575
Genes (6): PDCD4 PFDN5 SEMA7A STAT1 TBXA2R THY1

Column: pnas.2002806117.sd04.xlsx-Signatures_in_3C_D_and_5E_F-Unnamed_576
Genes (5): AP2M1 APEX2 CSGALNACT1 TLR4 TMA7

Column: pnas.2002806117.sd04.xlsx-Signatures_in_3C_D_and_5E_F-Unnamed_577
Genes (6): BTK CD200R1 FTH1 PSMD7 TNFAIP3 UBE2S

Column: pnas.2002806117.sd04.xlsx-Signatures_in_3C_D_and_5E_F-Unnamed_578
Genes (5): CNPY2 LRRC28 PRDX2 PRPF19 TNFRSF1B

Column: pnas.2002806117.sd04.xlsx-Signatures_in_3C_D_and_5E_F-Unnamed_579
Genes (5): CCDC141 GLI1 PSMF1 TEK TP53BP1

Column: pnas.2002806117.sd04.xlsx-Signatures_in_3C_D_and_5E_F-Unnamed_581
Genes (5): BIN1 DEK KLRC1 TGFB1 TRAF6

Column: pnas.2002806117.sd04.xlsx-Signatures_in_3C_D_and_5E_F-Unnamed_582
Genes (5): GMFG HTRA2 TESK1 TGM2 TSC1

Column: pnas.2002806117.sd04.xlsx-Signatures_in_3C_D_and_5E_F-Unnamed_583
Genes (5): ARPP19 EML4 THBS1 TNFSF4 TRIB1

Column: pnas.2002806117.sd04.xlsx-Signatures_in_3C_D_and_5E_F-Unnamed_584
Genes (5): CCR2 CECR2 CMTM6 KCNK5 TIMP1

Column: pnas.2002806117.sd04.xlsx-Signatures_in_3C_D_and_5E_F-Unnamed_585
Genes (5): GML JPT1 TLR1 TNFRSF4 TSHZ2

Column: pnas.2002806117.sd04.xlsx-Signatures_in_3C_D_and_5E_F-Unnamed_586
Genes (5): GNAI1 PHLDA1 POLR1D TLR2 TYRO3

Column: pnas.2002806117.sd04.xlsx-Signatures_in_3C_D_and_5E_F-Unnamed_587
Genes (5): CCDC12 GNAI2 HASPIN TLR3 TYROBP

Column: pnas.2002806117.sd04.xlsx-Signatures_in_3C_D_and_5E_F-Unnamed_588
Genes (5): GNAI3 NUCB1 SCGB1A1 SH3BGRL2 TLR4

Column: pnas.2002806117.sd04.xlsx-Signatures_in_3C_D_and_5E_F-Unnamed_589
Genes (5): GOLGA2 POLD4 SQLE TLR5 UNG

Column: pnas.2002806117.sd04.xlsx-Signatures_in_3C_D_and_5E_F-Unnamed_590
Genes (5): ARPC1B SFN TMSB4X VAV1 ZNF45

Column: pnas.2002806117.sd04.xlsx-Signatures_in_3C_D_and_5E_F-Unnamed_591
Genes (5): C1QA CNPY3 PPP2R3B SLC1A4 VCAM1

Column: pnas.2002806117.sd04.xlsx-Signatures_in_3C_D_and_5E_F-Unnamed_592
Genes (5): GPR3 PDCD1 TNF WAS WDR1

Column: pnas.2002806117.sd04.xlsx-Signatures_in_3C_D_and_5E_F-Unnamed_593
Genes (5): DLD DPF3 LAT2 MAJIN TNFAIP3

Column: pnas.2002806117.sd04.xlsx-Signatures_in_3C_D_and_5E_F-Unnamed_594
Genes (5): CHN1 NCKAP1L NSD2 SLC39A5 TNFAIP6

Column: pnas.2002806117.sd04.xlsx-Signatures_in_3C_D_and_5E_F-Unnamed_596
Genes (5): REC114 TNFRSF1B TSC22D1 UBA3 XBP1

Column: pnas.2002806117.sd04.xlsx-Signatures_in_3C_D_and_5E_F-Unnamed_597
Genes (5): C3 OTUB1 TERB1 TPCN2 YES1

Column: pnas.2002806117.sd04.xlsx-Signatures_in_3C_D_and_5E_F-Unnamed_598
Genes (5): C2CD3 C3AR1 MEIOC RALY ZAP70

Column: pnas.2002806117.sd04.xlsx-Signatures_in_3C_D_and_5E_F-Unnamed_599
Genes (5): BOD1L2 C4A MYDGF SLC2A6 ZBTB16

Column: pnas.2002806117.sd04.xlsx-Signatures_in_3C_D_and_5E_F-Unnamed_600
Genes (5): ADAM28 C4B CTSS WDR62 ZP3

Column: pnas.2002806117.sd04.xlsx-Signatures_in_3C_D_and_5E_F-Unnamed_601
Genes (5): C5 FZD5 GPER1 PIH1D1 PON2

Column: pnas.2002806117.sd04.xlsx-Signatures_in_3C_D_and_5E_F-Unnamed_602
Genes (5): C5AR1 MYD88 NOD2 RNF212 TNIP2

Column: pnas.2002806117.sd04.xlsx-Signatures_in_3C_D_and_5E_F-Unnamed_603
Genes (5): ARHGAP30 BAG6 KIF4B LOC102724197 MYO1E

Column: pnas.2002806117.sd04.xlsx-Signatures_in_3C_D_and_5E_F-Unnamed_605
Genes (5): CCR2 DUSP5 FBXO43 TOMM6 ULBP3

Column: pnas.2002806117.sd04.xlsx-Signatures_in_3C_D_and_5E_F-Unnamed_607
Genes (5): KLRC2 LIN9 MICOS10 TIPE2 TYRO3

Column: pnas.2002806117.sd04.xlsx-Signatures_in_3C_D_and_5E_F-Unnamed_608
Genes (5): ACOD1 CIAO2B GRK5 STAP1 VTCN1

Column: pnas.2002806117.sd04.xlsx-Signatures_in_3C_D_and_5E_F-Unnamed_609
Genes (5): ACP5 ANK3 HOPX NHEJ1 TYROBP

Column: pnas.2002806117.sd04.xlsx-Signatures_in_3C_D_and_5E_F-Unnamed_610
Genes (5): AOPEP LAMTOR2 SNRNP27 TREML2 UCN

Column: pnas.2002806117.sd04.xlsx-Signatures_in_3C_D_and_5E_F-Unnamed_611
Genes (5): ATAD5 CASP4 GIT1 RASD1 SCGB1A1

Column: pnas.2002806117.sd04.xlsx-Signatures_in_3C_D_and_5E_F-Unnamed_612
Genes (5): MAPRE1 PDLIM4 RGCC VCAM1 ZC3H12A

Column: pnas.2002806117.sd04.xlsx-Signatures_in_3C_D_and_5E_F-Unnamed_613
Genes (5): MCTS1 MLLT1 NDUFB8 TRPV1 ULBP2

Column: pnas.2002806117.sd04.xlsx-Signatures_in_3C_D_and_5E_F-Unnamed_614
Genes (5): GNB4 NTMT1 ULBP1 VCP WNT5A

Column: pnas.2002806117.sd04.xlsx-Signatures_in_3C_D_and_5E_F-Unnamed_615
Genes (5): ENSA HIPK2 PDCD1LG2 ZBED2 ZP3

Column: pnas.2002806117.sd04.xlsx-Signatures_in_3C_D_and_5E_F-Unnamed_616
Genes (5): CD276 CSF1 SETD2 UQCRQ ZYX

Column: pnas.2002806117.sd04.xlsx-Signatures_in_3C_D_and_5E_F-Unnamed_617
Genes (5): BCKDHA IL1R2 NR3C1 PPCS PRR7

Column: pnas.2002806117.sd04.xlsx-Signatures_in_3C_D_and_5E_F-Unnamed_618
Genes (5): ADGRG1 CHMP4A CXCR4 DNMT1 NDFIP1

Column: pnas.2002806117.sd04.xlsx-Signatures_in_3C_D_and_5E_F-Unnamed_619
Genes (5): BABAM1 CAMK4 KATNAL1 SCG2 TMEM109

Column: pnas.2002806117.sd04.xlsx-Signatures_in_3C_D_and_5E_F-Unnamed_620
Genes (5): BRD7 CUEDC2 RBBP4 SNX27 WIPF3

Column: pnas.2002806117.sd04.xlsx-Signatures_in_3C_D_and_5E_F-Unnamed_621
Genes (5): DOCK8 GZMB RACGAP1 TNIP2 UFC1

Column: pnas.2002806117.sd04.xlsx-Signatures_in_3C_D_and_5E_F-Unnamed_622
Genes (5): AKAP17A CTNNBL1 ETV1 PLA2G7 UHRF1

Column: pnas.2002806117.sd04.xlsx-Signatures_in_3C_D_and_5E_F-Unnamed_623
Genes (5): CALCA CD38 EOMES GSPT1 PSMA1

Column: pnas.2002806117.sd04.xlsx-Signatures_in_3C_D_and_5E_F-Unnamed_624
Genes (5): FZD7 MSH6 MYO7A RAD21 TIPE2

Column: pnas.2002806117.sd04.xlsx-Signatures_in_3C_D_and_5E_F-Unnamed_626
Genes (5): ADAP1 FZD9 GTF3C1 NLRX1 TMOD3

Column: pnas.2002806117.sd04.xlsx-Signatures_in_3C_D_and_5E_F-Unnamed_627
Genes (5): AKAP5 CASP3 GSDMD NCAPH2 SPCS1

Column: pnas.2002806117.sd04.xlsx-Signatures_in_3C_D_and_5E_F-Unnamed_628
Genes (5): ANAPC2 ITCH LMAN2 SETD6 SLC2A8

Column: pnas.2002806117.sd04.xlsx-Signatures_in_3C_D_and_5E_F-Unnamed_629
Genes (5): CHMP1A CNOT7 CTTNBP2NL MAD1L1 TNIP3

Column: pnas.2002806117.sd04.xlsx-Signatures_in_3C_D_and_5E_F-Unnamed_630
Genes (5): CASP8 FAIM2 PSMC3IP SNX14 ZC3H12A

Column: pnas.2002806117.sd04.xlsx-Signatures_in_3C_D_and_5E_F-Unnamed_631
Genes (5): CD79A GPSM2 NUBP2 SCUBE1 SLA2

Column: pnas.2002806117.sd04.xlsx-Signatures_in_3C_D_and_5E_F-Unnamed_632
Genes (5): ACAA1 ATP8B4 NCK2 NDFIP1 SAC3D1

Column: pnas.2002806117.sd04.xlsx-Signatures_in_3C_D_and_5E_F-Unnamed_633
Genes (5): APOL3 CARD11 COXFA4 RPA4 SERP2

Column: pnas.2002806117.sd04.xlsx-Signatures_in_3C_D_and_5E_F-Unnamed_634
Genes (5): AFAP1L2 ANAPC4 CIAO1 GPR68 ZC3H8

Column: pnas.2002806117.sd04.xlsx-Signatures_in_3C_D_and_5E_F-Unnamed_635
Genes (5): CAMK4 DNMT3L FOXN1 PSMD2 TNFRSF9

Column: pnas.2002806117.sd04.xlsx-Signatures_in_3C_D_and_5E_F-Unnamed_636
Genes (5): ADAMTS12 DDB1 LOXL3 PLPP1 SERTAD1

Column: pnas.2002806117.sd04.xlsx-Signatures_in_3C_D_and_5E_F-Unnamed_637
Genes (5): ATP6V0B BTNL8 DONSON NFKBID TLR10

Column: pnas.2002806117.sd04.xlsx-Signatures_in_3C_D_and_5E_F-Unnamed_638
Genes (5): FXYD2 HAVCR2 ILF2 SHARPIN SLC2A8

Column: pnas.2002806117.sd04.xlsx-Signatures_in_3C_D_and_5E_F-Unnamed_639
Genes (5): AP3B1 ITGB7 NOP53 SEH1L TNS3

Column: pnas.2002806117.sd04.xlsx-Signatures_in_3C_D_and_5E_F-Unnamed_640
Genes (5): ANXA1 BAP1 CAV1 DIXDC1 UBE2V1

Column: pnas.2002806117.sd04.xlsx-Signatures_in_3C_D_and_5E_F-Unnamed_643
Genes (5): ATP6V0D1 HTT HYAL3 PEX11A TNFSF11

Column: pnas.2002806117.sd04.xlsx-Signatures_in_3C_D_and_5E_F-Unnamed_646
Genes (5): CBFB PIK3R4 PMCH RGS10 TPST1

Column: pnas.2002806117.sd04.xlsx-Signatures_in_3C_D_and_5E_F-Unnamed_650
Genes (5): GOLGA7 HMMR LOXL3 NEBL TNFSF14

Column: pnas.2002806117.sd04.xlsx-Signatures_in_3C_D_and_5E_F-Unnamed_651
Genes (5): CERS6 CREB3L3 NR4A1 TMEM14B TNFSF13

Column: pnas.2002806117.sd04.xlsx-Signatures_in_3C_D_and_5E_F-Unnamed_653
Genes (5): APAF1 CCR1 IAH1 IL17RC TNFRSF14

Column: pnas.2002806117.sd04.xlsx-Signatures_in_3C_D_and_5E_F-Unnamed_655
Genes (5): ARMCX2 FADD HAVCR2 HNRNPU USP39

Column: pnas.2002806117.sd04.xlsx-Signatures_in_3C_D_and_5E_F-Unnamed_656
Genes (5): APBB1 CHTOP DHX34 IKBKG TNFRSF18

Column: pnas.2002806117.sd04.xlsx-Signatures_in_3C_D_and_5E_F-Unnamed_657
Genes (5): APBB2 CHST1 IL36R ITGA2 SNRPD2

Column: pnas.2002806117.sd04.xlsx-Signatures_in_3C_D_and_5E_F-Unnamed_658
Genes (5): APC CAP1 GOLIM4 IL18R1 TSLP

Column: pnas.2002806117.sd04.xlsx-Signatures_in_3C_D_and_5E_F-Unnamed_659
Genes (5): CKAP2 GFOD1 HPGD TNFSF11 VNN1

Column: pnas.2002806117.sd04.xlsx-Signatures_in_3C_D_and_5E_F-Unnamed_660
Genes (5): BCL10 HCFC1 HRAS PLA2G4C TTN

Column: pnas.2002806117.sd04.xlsx-Signatures_in_3C_D_and_5E_F-Unnamed_661
Genes (5): COX7A2L LRRN3 NPFF PRMT2 RAB29

Column: pnas.2002806117.sd04.xlsx-Signatures_in_3C_D_and_5E_F-Unnamed_662
Genes (5): AOC3 ENTPD1 PRMT1 SKAP2 SLC25A39

Column: pnas.2002806117.sd04.xlsx-Signatures_in_3C_D_and_5E_F-Unnamed_663
Genes (5): AP3D1 APEX1 HMOX1 IRF9 VAMP8

Column: pnas.2002806117.sd04.xlsx-Signatures_in_3C_D_and_5E_F-Unnamed_664
Genes (5): CCND3 HES1 HYAL2 PON3 UCP2

Column: pnas.2002806117.sd04.xlsx-Signatures_in_3C_D_and_5E_F-Unnamed_665
Genes (5): BIRC2 HAVCR2 MGAT1 TRADD WNT3A

Column: pnas.2002806117.sd04.xlsx-Signatures_in_3C_D_and_5E_F-Unnamed_666
Genes (5): ARSD CTSD HSF1 PGLYRP1 SNX4

Column: pnas.2002806117.sd04.xlsx-Signatures_in_3C_D_and_5E_F-Unnamed_667
Genes (5): HSPA1A NPW RIPK2 SSBP1 TNFSF18

Column: pnas.2002806117.sd04.xlsx-Signatures_in_3C_D_and_5E_F-Unnamed_668
Genes (5): CEND1 HSPA1B RNF8 SNAP23 UFD1

Column: pnas.2002806117.sd04.xlsx-Signatures_in_3C_D_and_5E_F-Unnamed_669
Genes (5): CNPPD1 HSPA2 MYO5B SART1 TNFRSF11A

Column: pnas.2002806117.sd04.xlsx-Signatures_in_3C_D_and_5E_F-Unnamed_670
Genes (5): BIRC5 CLNK DNAJA3 IL18RAP NUP50

Column: pnas.2002806117.sd04.xlsx-Signatures_in_3C_D_and_5E_F-Unnamed_671
Genes (5): CD1C HSP90AA1 IL36R POGLUT2 TMEM219

Column: pnas.2002806117.sd04.xlsx-Signatures_in_3C_D_and_5E_F-Unnamed_672
Genes (5): CCL3L3 CD1D HSP90AB1 IL18R1 UNC13D

Column: pnas.2002806117.sd04.xlsx-Signatures_in_3C_D_and_5E_F-Unnamed_674
Genes (5): CD3D CRACR2B FLII HYAL1 SPHK1

Column: pnas.2002806117.sd04.xlsx-Signatures_in_3C_D_and_5E_F-Unnamed_676
Genes (5): CCL3 EXO1 NANOS2 NMT1 RPS6KA4

Column: pnas.2002806117.sd04.xlsx-Signatures_in_3C_D_and_5E_F-Unnamed_677
Genes (5): BRINP3 CD3E GRAMD1B PGLYRP1 SUMO2

Column: pnas.2002806117.sd04.xlsx-Signatures_in_3C_D_and_5E_F-Unnamed_678
Genes (5): ACVR1 CD3G CMTM3 GLDC ID1

Column: pnas.2002806117.sd04.xlsx-Signatures_in_3C_D_and_5E_F-Unnamed_679
Genes (5): CD4 GHITM ID2 SOCS3 TIMD4

Column: pnas.2002806117.sd04.xlsx-Signatures_in_3C_D_and_5E_F-Unnamed_680
Genes (5): ANXA6 CD5 CXCL13 IHO1 OTULIN

Column: pnas.2002806117.sd04.xlsx-Signatures_in_3C_D_and_5E_F-Unnamed_683
Genes (5): CD7 ID4 PSTPIP1 RPS19BP1 VCAM1

Column: pnas.2002806117.sd04.xlsx-Signatures_in_3C_D_and_5E_F-Unnamed_685
Genes (5): CD8B IL33 NANOS3 RGS13 UQCR11

Column: pnas.2002806117.sd04.xlsx-Signatures_in_3C_D_and_5E_F-Unnamed_687
Genes (5): MCIDAS NLRP12 PPP1R18 SOCS6 TNFSF4

Column: pnas.2002806117.sd04.xlsx-Signatures_in_3C_D_and_5E_F-Unnamed_688
Genes (5): ATRAID CD83 IFNG IL33R KIR2DL4

Column: pnas.2002806117.sd04.xlsx-Signatures_in_3C_D_and_5E_F-Unnamed_691
Genes (5): CD27 CD5L EIF3C IFNW1 KRT81

Column: pnas.2002806117.sd04.xlsx-Signatures_in_3C_D_and_5E_F-Unnamed_692
Genes (5): CD28 CD6 KRT86 TBCB TUBB8

Column: pnas.2002806117.sd04.xlsx-Signatures_in_3C_D_and_5E_F-Unnamed_693
Genes (5): GRAP2 PNMA1 SH3GLB1 SMIM43 TUBB2B

Column: pnas.2002806117.sd04.xlsx-Signatures_in_3C_D_and_5E_F-Unnamed_694
Genes (5): CD80 HIGD2A IGF1 RPS6KA5 SPAG6

Column: pnas.2002806117.sd04.xlsx-Signatures_in_3C_D_and_5E_F-Unnamed_695
Genes (5): AIMP1 CD86 IGF2 IRF7 NR5A2

Column: pnas.2002806117.sd04.xlsx-Signatures_in_3C_D_and_5E_F-Unnamed_697
Genes (5): GEN1 MAPKAPK2 SUOX TNFSF8 TPI1

Column: pnas.2002806117.sd04.xlsx-Signatures_in_3C_D_and_5E_F-Unnamed_698
Genes (5): CD14 CEP57 GLIPR1L1 ITM2A NUP43

Column: pnas.2002806117.sd04.xlsx-Signatures_in_3C_D_and_5E_F-Unnamed_699
Genes (5): APP CIMIP2B IL27RA KLF4 PHF11

Column: pnas.2002806117.sd05.xlsx-Fig_5A_responder-SEPP1
Genes (75): ABCG1 ADCY7 AP3M1 ARFGAP1 ARHGAP26 ARHGAP27 ARHGAP45 ARL4C ARL8A BCAS3 CARD11 CCR2 CDC42EP3 CLN3 COX7A2L CSF1 CXCR3 DOP1B ELL EMB ENTREP3 FAM114A2 FAM117A FBXL3 FLT3LG GABBR1 GDF11 GIMAP1-GIMAP5 GIMAP6 GRAMD2B HID1 HIPK1 HLA-A HPS5 IL10RB IL16 IL7R INPP4B ITGB3 KLF13 LILRB4 MADD MRTFB MXD4 MYO18A MYO9B NEURL3 NOD1 PDE7A PGAP6 PI4KB PLCB2 PRAF2 PVR RABEP2 RASGRP1 RNF14 RNF41 RUNX1 S100PBP SAMHD1 SGSH SIGIRR SLC25A37 SLC28A2 SLC4A7 SNTB2 SSBP2 SYNE1 TECPR1 TTC39B TXNIP XPA YPEL3 ZNF276

Column: pnas.2002806117.sd05.xlsx-Fig_5A_nonresponder-CCL1
Genes (66): AK2 ALG10 ATP5MC3 CCDC34 CCT3 CDC45 DDX21 DDX27 DIAPH3 DKC1 DUT EIF5A ESPL1 FIGNL1 GALK1 GZMA H1-4 H1-5 HNRNPAB HSD17B12 INCENP LSM3 LYAR MAD2L1 METTL1 MRPL17 MRPL42 MT-CYB MT-ND2 NAP1L1 NDC80 NEK2 NHP2 NME1 NOL12 NOLC1 NOP58 NPM1 NRGN OSTC PA2G4 PDAP1 PDIA4 PFDN1 PHB2 POLR3H PPP1R14B PTPRS RANBP1 RCC2 RPAP3 RRM2 RRP1B SET SGO1 SHMT2 SLC39A10 SLC7A1 SMC2 SNRNP27 SNRPD1 SNRPF TACC3 TFRC TMCO1 XCL1

Column: pnas.2002806117.sd05.xlsx-Fig_5B_responder-AKNA
Genes (9): ACAP1 ARHGAP9 INPP5D LYL1 PARVG PLCB2 RASAL3 SASH3 WAS

Column: pnas.2002806117.sd05.xlsx-Fig_5B_nonresponder-CCNA2
Genes (8): BUB1 CCNB2 CDK1 CENPA DLGAP5 MAD2L1 RAD51AP1 UBE2T

Column: pnas.2002806117.sd05.xlsx-Fig_5C_responder-MOBKL2A
Genes (426): ABI3 ABI3BP ACAP1 ACSL5 ACVRL1 ADA ADAM7 ADAP2 ADCY7 AIM2 AKNA ALOX5 ANXA2R APBB1IP APOBEC3C APOBEC3G APOBEC3H APOE ARHGAP15 ARHGAP25 ARHGAP30 ARHGAP4 ARHGAP45 ARHGAP9 ARHGEF1 ARHGEF18 ARMH1 ARRDC5 BACH2 BANK1 BATF3 BCL11B BIN1 BIRC3 BLK BTK BTLA BTN3A1 BTN3A2 BTN3A3 C1QA C1QC C1orf162 C2 CAPN3 CARD11 CASP1 CCL19 CCL22 CCL5 CCM2 CCND2 CCR2 CCR7 CD19 CD1B CD1C CD2 CD22 CD247 CD27 CD28 CD37 CD3D CD3E CD3G CD4 CD40 CD40LG CD48 CD5 CD52 CD53 CD6 CD7 CD72 CD74 CD79A CD79B CD84 CD86 CD8A CELF2 CETP CHKB CMKLR1 CORO1A CR2 CSF1R CSF2RA CSK CST7 CTLA4 CTSW CXCL9 CXCR3 CXCR5 CXCR6 CXorf65 CYBB CYBC1 CYTH1 CYTIP DAB2 DCANP1 DEF6 DENND1C DENND3 DGKA DNAH1 DNASE1L3 DOCK10 DOCK11 DOCK2 DOCK8 DOK2 DOK3 DPEP2 EFHD2 EHD1 ELMO1 EML3 EMP3 ENG EOMES ETS1 EVI2B FAM78A FCAR FCER2 FCHSD2 FCMR FCN1 FCRL3 FCRL5 FERMT3 FGD2 FGR FNBP1 FYN GAB3 GAS7 GBP2 GBP4 GBP5 GIMAP4 GIMAP5 GIMAP6 GIMAP7 GMFG GMIP GNAI2 GNGT2 GNLY GPR132 GPR18 GPSM3 GRAP GZMA GZMB GZMH GZMK HCLS1 HCST HLA-DMA HLA-DMB HLA-DOA HLA-DOB HLA-DPB1 HLA-E HLA-F HLX HVCN1 ICAM2 ICAM3 ICOS IFFO1 IFNAR2 IGFLR1 IGSF6 IL10RA IL12RB1 IL15 IL16 IL18BP IL18R1 IL18RAP IL21R IL2RG IL32 IL4R IL7R INPP5D IPCEF1 IRAG2 IRF1 IRF8 ITGAX ITGB2 ITGB7 ITK JAML KBTBD8 KIF21B KLHL6 KLRB1 KLRD1 KLRG1 LAG3 LAPTM5 LAT LAT2 LBH LCK LCP1 LCP2 LGALS2 LGALS9 LILRB3 LILRB4 LIME1 LPXN LRCH4 LSP1 LST1 LTA LTB LY86 LY9 LYL1 LYN MAL MAN2B1 MAP4K1 MATK MCOLN2 MEF2C MEI1 MGAT1 MICAL1 MSC MSN MX2 MYCBP2 MYO1F MYO1G MYO9B NAGK NAPSA NCF1 NCF4 NCKAP1L NCR3 NFS1 NIBAN3 NKG7 NLRC5 NLRP1 NLRP3 NPSR1 NR1H3 NRROS P2RY10 P2RY8 PAG1 PAPLN PAQR8 PARP15 PARVG PATL2 PBX4 PCSK7 PDCD1 PDE4DIP PIK3CD PIK3IP1 PIP4K2A PITPNM2 PLAC8 PLCB2 PLCG2 PLCL2 PLEK PLEKHA2 PLEKHO1 PLEKHO2 PNOC POU2AF1 POU2F2 PPM1M PPP1R16B PPP1R18 PRAM1 PRDM8 PRF1 PRKCB PRKCH PSMB10 PSTPIP1 PTGDS PTGER4 PTK2B PTPN6 PTPN7 PTPRC PTPRCAP PVRIG PYHIN1 RAB33A RAB37 RAB8B RAC2 RAPGEF1 RASAL3 RASGRP2 RASGRP3 RASSF2 RASSF4 RASSF5 RCSD1 RENBP RFTN1 RGL4 RGS19 RHOF RHOG RIN3 RNF166 RUBCNL RUNX3 S1PR4 SAMD3 SAP25 SASH3 SCIMP SEL1L3 SELL SELPLG SEMA4D SERPING1 SH2B3 SH2D1A SH2D3C SH3BGRL3 SH3BP1 SH3KBP1 SH3TC1 SHISAL2A SIPA1 SIRPA SLA SLA2 SLAMF1 SLAMF7 SLC15A3 SLC1A3 SLC7A6 SLC7A7 SLC9A9 SLCO2B1 SMAP2 SOCS1 SP140 SPI1 SPNS3 SPOCK2 ST3GAL5 ST8SIA4 STAB1 STAT2 STAT4 STK10 STK4 SYK SYNE3 SYT11 TAGAP TAPBP TBC1D10C TBC1D2B TBXAS1 TCF4 TCIRG1 TCL1A TESPA1 THEMIS TIFAB TIMD4 TLN1 TLR10 TLR9 TMEM119 TMEM140 TNFAIP3 TNFRSF13B TNFRSF14 TNFRSF1B TNFRSF25 TNFRSF4 TNFRSF6B TNFSF13 TNFSF14 TNIP1 TOX2 TRA TRAF1 TRAF3IP3 TRANK1 TRAT1 TRIM38 TRPV2 TXK UBASH3A VAMP5 VASH1 VAV1 VCAM1 VPREB3 WAS WIPF1 XAF1 ZAP70 ZBED2 ZBTB32 ZNF683 ZNF831

Column: pnas.2002806117.sd05.xlsx-Fig_5C_nonresponder-LRR1
Genes (255): ACTL6A ALYREF ANLN APOBEC3A ASPM ATAD2 AUNIP AURKA AURKB BIRC5 BLM BOP1 BORA BRIX1 BUB1 BYSL CBX2 CCDC138 CCDC167 CCNA2 CCNB1 CCNB2 CCNE1 CCNE2 CCT3 CDC123 CDC20 CDC25A CDC25C CDC45 CDC7 CDCA2 CDCA3 CDCA5 CDCA7 CDCA8 CDK1 CDK4 CDKN3 CENPA CENPE CENPF CENPI CENPK CENPL CENPM CENPN CENPO CENPW CEP55 CHCHD3 CHEK1 CHEK2 CIP2A CKAP2L CKS1B CKS2 CMC2 CMSS1 CSE1L CTPS1 CTSV DDIAS DEPDC1B DHFR DIAPH3 DKC1 DLGAP5 DNAJC9 DONSON DSCC1 DTL E2F2 ECE2 ECT2 ELOC ENY2 ERCC6L ESPL1 EXO1 EZH2 FAM91A1 FANCB FANCD2 FANCI FBXO5 FEN1 FOXM1 GABPB1 GGH GINS3 GMPS GPSM2 GTPBP4 H2AZ1 HDGF HELLS HJURP HMMR HPRT1 HSPA14 HSPD1 ILF2 JPT1 KIF11 KIF14 KIF15 KIF18A KIF20A KIF23 KIF2C KIF4A KIFC1 KNSTRN KPNA2 LIN9 LMNB1 LMNB2 LRP8 LYAR MAD2L1 MASTL MCM10 MCM2 MCM3 MCM4 MCM6 MCM7 MELK MND1 MRPL13 MRPL15 MRPL3 MRPL42 MRPS17 MSH6 MTERF3 MTFR1 MTHFD2 NCAPG NCAPG2 NCBP2 NDC1 NDC80 NEIL3 NEK2 NME1 NME1-NME2 NOLC1 NOP16 NOP58 NUDT5 NUF2 NUP155 NUP205 NUSAP1 OIP5 ORC1 ORC6 PARPBP PBK PCLAF PCNA PDCD5 PDSS1 PGAM5 PHF19 PIMREG PKMYT1 PLK1 PLK4 PNP POC1A POLE2 POLQ POLR2D POP1 PPAT PRC1 PRDX4 PRELID3B PRR11 PSMD12 PSMD14 PSMG1 PTTG1 RAB5IF RACGAP1 RAD51 RAD51AP1 RAD54B RAD54L RANBP1 RFC2 RFC3 RFC4 RIPK2 RNASEH2A RPL29 RPL34 RPL6 RPL8 RPS21 RPS24 RRM2 RUMY1 RUMY4 SACK1D SEH1L SGO1 SGO2 SMC2 SNRPA1 SNRPC SNRPD1 SNRPF SNRPG SPAG5 SPC25 SPDL1 SRPK1 STIL STMN1 TACC3 TICRR TIMELESS TIMM8A TIPIN TMPO TOMM5 TOP2A TPX2 TRIP13 TROAP TTK TUBA1B TUBA1C TXN TYMS UBE2C UBE2S UBE2T UBE2V2 UBQLN1 UCHL5 UCK2 UNG UQCRB UQCRH VRK1 WDR12 WDR43 XPOT ZNF670 ZWINT
